Gene lists read by software from the paper's tables and supplementary files (Rummagene). Names were converted to human gene symbols, whatever the organism studied; row order is not kept.

Genes (8): AVP, CNR1, GAD1, KLHL27, MCL1, OSR1, UTP25, WDTC1
Column: children-08-00414.nxml--Variable
Caption: is a significant association between poor glycemic control and psychiatric psychopathology (Figure 2 and **Table 2**)  Significant association between adolescents with psychiatric psychopathology and poor glycemic controlCNDODDSUBAVPADPGADPTSDDEPEATSUISCPIPPDEFCNR

Paper: PMC8159087
